Gene lists read by software from the paper's tables and supplementary files (Rummagene). Names were converted to human gene symbols, whatever the organism studied; row order is not kept.

Genes (6): CD151, CD81, CD9, DCT, HSPA1A, MET
Column: pcan20177a.nxml--Unnamed_0
Caption: valuable, non-invasive source of tumor-derived markers, as demonstrated in a large number of neoplasms (**Table 1**)  Examples of commercially available kits for EVs isolationGPC-1TYRP2VLA-4HSP70METCD9CD81Tsg101EGFRvIIICD151miR-21

Paper: PMC5569339
